Source: Rummagene, which extracts columns of genes from supplementary tables. Genes are given as human symbols even where the study used another organism, and not in the table's order.

Genes (10): APOE BIN1 CD2AP CR1 MYO15A PRDM7 RASGEF1C SNX1 UNC5CL WNT3
Column: awae325.nxml-Table_2-Gene; awae325_supplementary_data.pdf-16-Unnamed_1

Paper: PMC11788189
